Paper: PMC2367510
Source: Rummagene, which extracts columns of genes from supplementary tables. Genes are given as human symbols even where the study used another organism, and not in the table's order.

Column: 1753-6561-1-S1-S52.nxml--Edge_Set_2
Caption: earlier report [8], possibly due to difference in sample sizes. Network analysis using B-course (**1**)  Strength of the dependency. Removing any of the edges (Vertex 1 to Vertex 2) in edge set one from the chosen model would decrease the probability of the model to less than one thousandth the probability of the original model, while removing any of the edges in edge set two decreases the probability of the model (exact ratio listed)Vertex 2TIMM17ACYCSTOP1NDUFB2IGBP1DTYMKMIR16RFC5G0S2DDX39PLAAPIM1
Genes (6): DDX39A RAB5IF CYCS CCT6A TUBG1 IGBP1

Column: 1753-6561-1-S1-S52.nxml--Unnamed_3
Genes (8): RFC5 FHIT GDE1 CCT6A XPC TIMM17A PIM1 CYCS

Column: 1753-6561-1-S1-S52.nxml--Unnamed_4
Genes (12): CYCS G0S2 IGBP1 PLAA NDUFB2 GDE1 DDX39A TIMM17A PIM1 RFC5 DTYMK TOP1
